Gene lists read by software from the paper's tables and supplementary files (Rummagene). Names were converted to human gene symbols, whatever the organism studied; row order is not kept.

Genes (52): MX1, IL18, ISG20, USP18, IFIT3, IFIT2, CXCL10, FCGR1A, PSMB8, CCL19, IFITM1, HERC5, CCL5, HLA-DQA1, TRIM5, OASL, IFIT5, TNFRSF17, CCR5, IL10, S100A12, CCL4L1, CCL2, GBP2, IFNB1, HLA-DRA, OAS2, NOS2, GSTA2, BST2, ITGB2, MX2, STAT1, HMOX1, HLA-DRB3, TNFSF13, IL2RG, MAOA, IL1B, PSMB9, IL27, ISG15, IRF7, CD4, HLA-B, TNFSF13B, IL10RA, CD86, HLA-A, CD40, GSTO1, EDARADD
Column: 41598_2025_Article_90781.nxml-Table_7-ID

Genes (11): TNFRSF17, TNFSF13B, ITGB2, TRIM5, BST2, HMOX1, IL27, IL2RG, IL10RA, TNFSF13, IFITM1
Column: 41598_2025_Article_90781.nxml-Table_7-Alias

Paper: PMC11861315
